Paper: PMC11906754
Gene lists read by software from the paper's tables and supplementary files (Rummagene). Names were converted to human gene symbols, whatever the organism studied; row order is not kept.

Column: 41598_2025_Article_93073.nxml-Table_5-Function
Genes (10): F5 F11 F3 F7 F9 F8 ATP5PF F12 F2 F10
